Paper: PMC8261504 (part 152 of 183)
Source: Rummagene, which extracts columns of genes from supplementary tables. Genes are given as human symbols even where the study used another organism, and not in the table's order.

Column: ADVS-8-2101458-s006.xlsx-S_Table_8_1_TCGA-Unnamed_297
Caption: Supporting Table 8.1  Click here for additional data file
Genes (341): ACLY, ACTN4, ACVR1, ADAM12, ADAM15, ADGRL2, AKAP9, AKR1B1, ALPG, AMD1, AMFR, ANXA4, APBA2, APLNR, APOD, AQP6, ARF6, ARID1A, ARID4A, ARL2BP, ARSJ, ASAH1, ATIC, AZI2, BIN1, BPIFA3, BUB1, C11orf86, C17orf75, C4BPB, C5orf15, CACNA1G, CAD, CADM1, CAMSAP1, CBLB, CCNA2, CCNI, CCR7, CCSAP, CD274, CDH24, CDX2, CENPE, CENPU, CH25H, CHD7, CHL1, CHST1, CHST2, CLDN9, CLEC4E, CLTB, CNR1, COL26A1, COL6A2, COMP, COX4I1, CR1, CROT, CRYAB, CXCL1, CXCL8, CXCR4, CYB5D2, DAZAP1, DCAF11, DEFB108B, DENR, DEPDC5, DESI1, DGKG, DLK2, DNM1, DPP10, DRAM2, DSCC1, DUSP4, DUSP6, DUSP8, DYRK2, E2F3, ECM2, EDEM1, EDRF1, EGF, EGR2, EHD4, EIF2B4, EIF4H, ELAVL1, ELAVL2, ELOVL6, EXOSC1, FAIM2, FASN, FAT2, FCHO2, FCN2, FEN1, FGF7, FMNL2, FMO3, FNIP2, FZD2, GAMT, GAR1, GAREM2, GDI1, GEMIN6, GH2, GHR, GHRHR, GLYAT, GPX4, GTF2H1, H4C16, HACD2, HIP1, HLA-C, HLA-DOA, HLA-G, HMGN5, HOXB4, HPR, HSPB8, HSPD1, HTRA4, ID2, IER5, IGFBP2, IGFBP6, IL11RA, IL17RD, IRAK1, ISYNA1, ITGA3, ITGAV, ITPK1, JAK2, JUN, KCNA4, KCTD14, KHDRBS3, KIF23, KLF7, KRABD4, KRT4, LBH, LEPR, LIN54, LIX1L, LNP1, LNX1, LRRC8D, LSM5, LTBR, LY6H, MAFB, MAOA, MAPK1, MCC, MCM2, MCM8, MEF2A, MESP1, METTL9, MEX3D, MICAL1, MLLT3, MMD, MPG, MPZL2, MRAS, MRPL18, MRPL3, MTERF3, MUC8, MYB, MYBL2, MYBPC1, MYL4, MYLK, MYO5B, MYO6, NAAA, NAV2, NDUFC1, NDUFS8, NECTIN2, NFAT5, NIBAN1, NKAPD1, NLRC4, NMI, NOL10, NOP10, NOP56, NRXN1, NT5C3A, NT5M, NUDT4, NUFIP2, NUP210, NUP88, NUTM1, NYNRIN, OMA1, OR2AG1, OR8U9, PALS1, PARP1, PARP12, PBX1, PCDH9, PEA15, PEX11B, PHLDB1, PIM3, PIR, PLAAT3, PLAC8, PML, POGLUT3, POLDIP3, POLR3G, PPIC, PPIL2, PPM1L, PPP3CB, PRDM14, PREX1, PRKACG, PRKD3, PRKDC, PROC, PROX1, PRPF31, PSD3, PSMB10, PSMD6, PSTPIP2, PTPN7, PVR, PXDN, RAB34, RAB38, RAB3A, RAB6A, RANBP1, RAP1A, RAPH1, RASGRP1, RASL10B, RASL12, RLN2, RNF167, ROR1, RPL15, RPL19, RPL22L1, RPL28, RPL32, RPN2, RRM1, S100A6, S100B, SAC3D1, SCTR, SDCBP2, SENP2, SERPINF1, SERPINF2, SH3RF3, SHB, SIPA1L2, SIVA1, SKA2, SLC16A6, SLC18B1, SLC1A3, SLC22A2, SLC25A12, SLC25A19, SLC25A24, SLC27A2, SLC29A1, SLC37A4, SLC3A1, SLC3A2, SLC6A3, SLIT1, SMAD1, SMC6, SMIM11, SNF8, SNTA1, SNX29, SOAT1, SOAT2, SOCS2, SPC25, SQLE, SRC, SRGN, SRP54, STAU2, STEEP1, STX11, SUPT5H, SUPT7L, SUSD4, SYNE1, TAPBP, TBL1XR1, TCF4, TEK, TK1, TKFC, TMEM43, TMEM59, TMEM97, TRIAP1, TSC22D2, TSPAN3, TUBB2A, UBE2K, UCHL5, UQCRC1, USP6, VEGFC, VPS29, VPS33B, VPS72, WWP1, YARS1, YPEL2, ZCCHC17, ZNF146, ZNF160, ZNF606

Column: ADVS-8-2101458-s006.xlsx-S_Table_8_1_TCGA-Unnamed_298
Caption: Supporting Table 8.1  Click here for additional data file
Genes (347): AASS, ABLIM3, ABTB1, ACOX1, ADAM17, ADGRG5, AGRN, AHDC1, AKIRIN2, ALAS1, ALDH1A3, ALDOB, AMOTL2, ANP32E, ANXA2, ANXA5, ANXA7, APEX2, APOBR, ARHGAP15, ASTN2, ATG16L2, BBS5, BCAT1, BEX4, BNIP3, C21orf91, C5AR2, C9orf153, C9orf85, CAD, CADPS, CALM1, CAPG, CASP8, CASTOR2, CAVIN3, CBFB, CCL19, CCPG1, CD14, CD3D, CD53, CD55, CD82, CDK2AP1, CEP55, CEP83, CFAP69, CHAT, CHD4, CIP2A, CIRSR, CLEC4M, CLN6, CNIH2, CNOT3, COL11A2, COL16A1, COMMD8, COQ4, COX5A, CPQ, CREB3L4, CUL1, CXCL12, CXCL8, CYB5A, CYB5R5, CYBA, CYCS, CYTL1, DDX11, DDX5, DECR1, DEGS2, DENR, DEPDC1, DEPP1, DHODH, DLGAP5, DNAJC1, DST, DYNC2I1, DYNLL1, ECE1, EDEM1, EFCAB11, EIF2S1, EIF3E, EIF4G1, ELF1, EMP2, ENAH, ENTPD3, EPB41L4B, EWSR1, EXPH5, FABP4, FASTKD1, FAT2, FBXO21, FBXW12, FDXR, FIBIN, FKBP11, FRG1, GDF15, GDF5, GEM, GFPT2, GGA2, GHSR, GIMAP1, GLIPR1, GNA13, GOLIM4, GP2, GPD2, GPR176, GPR68, GREB1, GTF2A1, GTF2E1, H1-0, H2BC15, H3-3A, H3-3B, HLA-DOB, HMGCS1, HNRNPA1, HOXC4, HR, HS3ST3B1, HSPA5, HYAL1, ICOS, IFI27L2, IFIH1, IL1B, IL7R, INHBA, INKA2, INPP5F, IQGAP2, IRAK1, ITIH5, KCND3, KCNJ8, KDM1A, KDM6B, KIF2A, KIF6, KLF6, LAMA5, LAMC1, LAMP2, LARS2, LDB1, LHCGR, LPCAT1, LRRC39, LRRC8C, LXN, MAD2L1, MAGEF1, MAPK8, MAPRE2, MBOAT2, MBP, MCHR1, MCTS1, MIF, MINDY3, MMP9, MMS22L, MRFAP1L1, MRPS31, NAMPT, NAV3, NBL1, NCKIPSD, NCR1, NHERF4, NOTUM, NPTX1, NR2C2AP, NR2F6, NR4A2, NSD2, OPN1SW, OPN3, OR4F3, OR6K6, OR9G9, PABPN1, PANK3, PAQR4, PBX1, PCM1, PCNA, PDAP1, PDE4DIP, PDIA4, PDX1, PERP, PEX7, PFN1, PGAP2, PHLDB2, PIGM, PKD2, PKDREJ, PLRG1, PLXNB2, POLR2L, POP5, PPARA, PPARG, PPM1G, PPME1, PPP1R13B, PPP1R14B, PPP1R1C, PPP1R7, PPP2R5B, PRDM8, PRDX6, PRKCA, PSMA1, PSMA3, PSMC6, PSMD10, PTGER2, PUS7L, QKI, RAB17, RANGAP1, RAPGEF6, RBBP6, RECQL, RECQL5, REPS2, RFC3, RFTN1, RIMS3, RIT1, RMND1, RND3, RNF168, RNF25, ROPN1B, RPL34, RRAGC, RRM1, RRP7A, RUMY1, S100G, SCARF2, SCN7A, SCN8A, SDC4, SDF4, SEC14L2, SELL, SERPINB1, SERPINB6, SETX, SF3A2, SH3BGRL2, SINHCAF, SLC24A1, SLC38A9, SLC44A1, SLC45A3, SLC4A3, SLC6A8, SLIT3, SLPI, SMC2, SMG7, SMTN, SNAI2, SNX3, SP8, SPACA9, SPMIP5, SPRY4, SREBF1, SRSF3, SSBP2, STK32B, SUV39H1, SUV39H2, TAF15, TAGLN2, TAL1, TBC1D15, TBC1D19, TBC1D22A, TBX19, TCEAL9, TCF4, TESPA1, TET3, TFAP2A, TFRC, TIGD7, TMEM165, TMEM41B, TMEM45B, TMEM86B, TNFAIP3, TPX2, TRAM1L1, TREM1, TRIO, TRMT1, TSGA10IP, TSPAN31, TSPAN8, TSPYL5, TTC28, TTLL9, TTYH2, TUBB4B, TUSC2, TYMS, UBE2N, UBL3, UCP3, UGT2A3, UNC5B, UPP1, USP31, VWA2, WNK1, WNT11, XPA, XRCC2, YWHAQ, ZBTB20, ZC3H8, ZFP2, ZFP36, ZFP36L1, ZFR

Column: ADVS-8-2101458-s006.xlsx-S_Table_8_1_TCGA-Unnamed_299
Caption: Supporting Table 8.1  Click here for additional data file
Genes (351): ABL1, ABT1, ACBD6, ACLY, ACSL4, ACTA2, ACVR1B, ADI1, AGO2, AGTRAP, AKAP7, ALAS1, ALDH2, AMFR, ANXA6, APOA4, ARL4C, ARSB, ASCC1, ASPA, ASPM, ASXL2, ATF4, ATG3, ATP2C1, ATP5MC1, AURKA, B3GALNT1, BACH1, BBOX1, BDKRB1, BOD1L1, CACNA1A, CACNG4, CACUL1, CADPS, CBFB, CCNA2, CCNB2, CCNC, CCR5, CD300LF, CD302, CD52, CD59, CDCA4, CDKN1A, CEBPA, CEP83, CFAP69, CFD, CFLAR, CHD6, CIDEB, CLEC4A, CLK3, CMPK2, COA3, COL2A1, COLGALT1, COPB1, CORO1C, CPSF2, CPT1A, CR1L, CRIM1, CRYL1, CSTF3, DBT, DDX39A, DDX42, DEAF1, DET1, DHODH, DHX15, DHX36, DIPK1A, DLGAP4, DLGAP5, DSC3, DSCC1, DUSP4, DYSF, EGFR, EHD3, ELOC, ENTPD4, ENTR1, EPAS1, EPRS1, ERAP1, ERBB3, EVI2A, F12, F3, FAAH, FADS2, FAM156A, FAM219B, FANCA, FBXO34, FOXP4, FUBP1, FZD6, GAB1, GABARAPL1, GALK1, GINS2, GIP, GLA, GLRB, GLTP, GMNN, GNG2, GNPAT, GNPTG, GPR180, GPR27, GPSM2, GREB1L, GREM2, GRID1, GRIK2, GRIN2B, GRK5, GSN, GYS2, H4C11, HADHB, HEY1, HLA-DMA, HLA-DPA1, HLA-E, HMGB3, HMGXB4, HMOX1, HNRNPH3, HNRNPU, HOXD10, HYAL2, ICOS, IFI27, IFT25, IL17RA, IL1RAP, INTS6, IQSEC2, ITGA9, ITGB3BP, ITIH3, ITPKB, ITPRIP, JAK2, JPH1, KANK1, KCNMB2, KCTD12, KDF1, KDSR, KIF2B, KIRREL2, KLC1, KLC2, KLF5, KLHDC2, KRT222, LBR, LDAF1, LEPROT, LHX2, LOXL2, LPAR1, LPXN, LRIG3, LRRC17, LSG1, LY75, LZTS1, MAFB, MAN1A1, MAP4, MAP4K4, MAP7D2, MBD5, MED1, MED6, MIB1, MID2, MOSPD1, MPPED1, MPZL2, MRPL24, MRPL39, MRPL4, MRPS27, MTAP, MXI1, MYC, NCAM1, NCS1, NDUFA13, NEU1, NGRN, NIBAN2, NLK, NNAT, NR1D2, NUMA1, OAZ2, OR2S2, OR4E2, OR6N1, ORMDL1, P2RX4, PAPOLA, PATZ1, PAX5, PCDH1, PDK1, PDZRN4, PENK, PGBD1, PGK1, PHYHD1, PID1, PIK3CD, PIMREG, PLEKHF2, PLEKHH1, PLK1, PLPP3, PMVK, PNPO, POPDC2, POU2AF1, PPARG, PPBP, PPIP5K2, PPP1CC, PPP1R13L, PPP1R2, PPWD1, PRKCB, PRPH, PRR13, PSMA5, PSMB9, PTEN, PTGS1, PTPN12, PTPRB, PUM1, PUM3, PYY, RABGAP1L, RACK1, RALGPS2, RARG, RARRES1, RBM8A, RBMX2, RFWD3, RGS20, RHOU, RILP, RNF130, ROBO1, RPL10, RPL35A, RPLP2, RPS19, RRP1B, RSPH1, S100P, SCN11A, SCRN1, SDC2, SDHB, SET, SHCBP1, SHLD2, SIPA1L1, SKA3, SKOR1, SKP2, SLC12A2, SLC1A4, SLC22A3, SLC25A32, SLC39A6, SLC4A1, SLC67A1, SLC6A19, SLC7A7, SLITRK1, SLTM, SMAP2, SMARCD3, SNRK, SOCS1, SORCS3, SP5, SPARC, SPATS2L, SQLE, STK25, STK38, STRN3, TAAR8, TANGO2, TENT2, TFPI, THBS1, THUMPD2, TJP3, TLX1, TMEM144, TMEM184B, TMEM63A, TMPO, TNN, TOR1A, TP53RK, TPM3, TRIM41, TRIM59, TRIP4, TRMT10A, TRPC4AP, TSG101, TSPAN13, TTC3, TUFT1, UBE2G1, UBE2I, UBXN8, UGGT1, UNC93B1, UPF2, VIM, VOPP1, ZBED11, ZFP57, ZHX2, ZMYM2, ZNF207, ZNF217, ZNF580, ZNF614, ZNF704, ZNF74

Column: ADVS-8-2101458-s006.xlsx-S_Table_8_1_TCGA-Unnamed_300
Caption: Supporting Table 8.1  Click here for additional data file
Genes (338): A1CF, ABCC3, ABCC4, ABHD5, ABLIM1, ADAMTS5, ADH1B, ADPGK, AHNAK, AKAP12, AKTIP, ALDH1A1, ALMS1, ALOX5, ALOX5AP, ANAPC11, ANKRD24, ANO10, ANXA7, AP3S1, APBB1IP, ARHGDIB, ARHGEF7, ARIH1, ATF3, ATF7IP, ATP2A2, ATP2B1, ATP2B2, ATP6V1H, AZIN1, B3GALNT1, B3GALT2, B3GNT3, B4GALT1, BAHCC1, BBOX1, BCAR1, BCL2L11, BDKRB2, BICC1, BLTP3B, BNIP2, BRD2, BTBD17, C11orf86, C1orf115, C5orf22, C8orf82, CACNA1H, CADPS2, CALCRL, CAPRIN1, CBLB, CBS, CCT7, CD34, CDC20, CDC25B, CDCP1, CDK7, CEBPZ, CENPA, CEP85, CFAP36, CFLAR, CHGB, CKS1B, CKS2, CLDN8, CLDND1, CNOT7, COL6A1, COL6A2, COPS2, COX8A, CPSF4, CRIM1, CTSA, CTXN1, CYB5A, CYP11B2, DAAM1, DAD1, DCLK3, DDX3Y, DEPP1, DHX58, DHX8, DIPK1C, DLC1, DLX4, DNAJC16, DPY19L1, DTNA, DUSP5, DYNLL1, EEF1A2, EFHC1, EHF, EHMT2, EIF2S3, ELP2, ENPP2, ENPP5, EP300, EPHA7, FAM162A, FAM184A, FAN1, FBL, FCRL2, FDFT1, FGD6, FGF18, FHL1, FNBP1, FOXC1, FRZB, GAA, GALNT10, GCH1, GEMIN4, GIP, GIPR, GJA1, GLDC, GSK3B, GTF3C3, H2AC20, H3C7, HAUS5, HAX1, HDLBP, HGSNAT, HIC2, HIP1, HLA-DPB1, HMGB2, HOXA3, HOXA5, HTATIP2, HYAL2, HYAL3, HYOU1, IARS2, ICE1, IER2, IFI6, IFITM3, IFNGR1, IGF2, ISL2, ITPRID2, JAZF1, KIAA0586, KIF14, KLF3, LBH, LCN2, LDAF1, LDHB, LEF1, LMCD1, LRR1, LSM14A, LTA, LTBP1, LY6D, LYPLA1, MAK16, MAP2K4, MAP3K7CL, MARCKS, MARCKSL1, MBD2, MCCC2, MCOLN2, MINAR1, MISP, MKI67, MNX1, MOXD1, MPHOSPH10, MRPL42, MYOD1, NAALAD2, NAB1, NALF1, NDEL1, NDUFAF5, NEK2, NFIC, NME6, NME7, NMU, NOVA1, NPTN, NR2C2, NR2C2AP, NR4A3, NUDT7, NXPE3, OARD1, OBSL1, OFD1, OPTN, OR10C1, OR4D1, PAG1, PARP8, PARVA, PDHB, PDIA3, PGM2L1, PHF6, PIH1D2, PILRB, PIP4K2A, PIPOX, PKP2, PLCB3, PLCL1, PLEKHF2, PLIN2, PLPP3, PLXNA2, PMS1, POLR2E, POLRMT, POU4F1, PPA2, PPM1A, PPP4R2, PRDX5, PRPF31, PRPF8, PRR16, PRXL2B, PTBP3, PTGIR, PTPRM, QRFPR, RAP1B, RAP1GAP2, RASA2, RBBP8, RBM15B, RBM39, RERE, RGS1, RHOT2, RIF1, RIT1, RNF114, RNH1, ROCK2, RPL37, RPS25, RRS1, RSAD2, RTN3, RUNX1T1, S100A6, S100Z, SAP30L, SCIN, SDC4, SERINC3, SERP2, SFR1, SGTA, SHCBP1, SKP2, SLC1A5, SLC25A13, SLC25A24, SLC35A1, SLC35F2, SMC3, SMOX, SNRNP40, SNRNP70, SNRPD3, SOAT1, SPC24, SPIRE1, SRFBP1, SRGN, SRM, SUPT7L, SUZ12, SYTL2, TAFA3, TCF7L1, TECR, TEKT1, TESMIN, TFAP2D, THBD, THPO, TM9SF4, TMED1, TMEM117, TMEM126A, TMEM129, TMEM144, TMEM43, TMEM62, TNS1, TOGARAM1, TOR4A, TPM1, TRA2A, TRIM29, TRIP6, TSEN15, TSPAN5, TUBB2A, TUBB4B, TWF1, TYROBP, UBAC1, UHMK1, UNC80, URB2, USP32, VCAN, VPS35, VSX1, WDR77, ZC3HC1, ZCCHC24, ZFAND5, ZFPM2, ZNF141, ZNF439, ZNF444

Column: ADVS-8-2101458-s006.xlsx-S_Table_8_1_TCGA-Unnamed_301
Caption: Supporting Table 8.1  Click here for additional data file
Genes (336): ABCG2, ACKR3, ACSF2, AHR, AHSA1, ALAS1, ALDH2, ANK2, ANO6, ANP32E, ANXA8, AOC3, AP1S3, AP3D1, ARAP3, ARF4, ARHGAP1, ARHGAP44, ARHGDIB, ARHGEF4, ARID3C, ARL3, ASB3, ASS1, ATP5IF1, ATP8B4, B3GALT5, BAD, BCAP31, BCO2, BECN1, BFSP1, C1orf21, C6orf132, CA10, CA7, CACNA1D, CALCOCO2, CALCR, CASP9, CBX7, CCDC85B, CD48, CD55, CD74, CD9, CDC14A, CDC6, CDKN1A, CEACAM6, CEP83, CFTR, CHKB, CRAT, CSTF2, CTNNBL1, CTPS1, CTRB2, CTSK, CUL2, CUL9, CUX1, CXCL1, CXCL11, CXCL8, CZIB, DAG1, DCK, DLX2, DNAJC15, DNM1L, DOCK4, DPYSL2, DRC5, DST, DYSF, EBPL, EIF2S1, EIF5, ELOVL5, ELP3, ENAH, ENO1, ENPEP, EPAS1, EPHB1, EPPIN, EPS8L1, ERBB4, ESD, EXOSC5, EXT1, FAM162A, FAT4, FBLN2, FBXO7, FIGN, FN1, FNBP1L, FNBP4, FOLH1, FRG1, FSCN1, FSTL1, FUT9, FXN, FXYD6, GABARAP, GATA3, GCNT2, GNA15, GNS, GOLPH3L, GPNMB, GPR85, GRIK3, GSAP, GXYLT1, H2AC18, H2AZ2, HAS3, HCN4, HDAC2, HLA-DQA1, HNRNPUL1, HOXB1, HPGD, HPS3, HSPE1, HTATSF1, HVCN1, HYAL4, IDO2, IFIT2, IFITM3, IGF1R, IGFBP1, IGFBP7, IPCEF1, IRAK4, ITGA4, ITPKB, ITPRIPL2, JCHAIN, KCNE1, KCTD3, KIF2C, KIF3B, KITLG, KLF7, KLK11, LAMA4, LATS2, LETM2, LRFN4, LRRC8C, LRRFIP1, LSG1, MAGEA3, MAGEA4, MAMLD1, MAP1LC3B, MAP3K1, MAST2, MBOAT2, MCM2, MED18, MEST, MET, METTL16, METTL21A, METTL2B, MIOS, MLF1, MRPS24, MSANTD3, MTX2, MYB, MYEOV, NAP1L2, NDRG1, NID1, NKRF, NKX6-1, NLRX1, NME4, NOD2, NOL8, NPHP4, NPM3, NPR3, NRAP, NSMCE1, NUCKS1, NXT1, OCIAD2, OGN, OR14J1, OR2W1, ORC1, OTUD4, PARD6G, PARVB, PBLD, PCNA, PDCD6IP, PDE6A, PDE7A, PDE7B, PDGFB, PFKP, PHACTR2, PIAS1, PLA2G12B, PLAUR, PLCB4, PLEKHF2, PLEKHH1, POLD1, PPBP, PPFIBP1, PPY, PRC1, PRDX4, PRIM2, PRKCQ, PROK1, PRRC2C, PRRG4, PSEN1, PTCRA, PTEN, PTPN2, PTPRE, RAI14, RAPGEF5, RAPH1, RARRES1, RASSF4, RBFOX2, RCSD1, RETREG3, RFC1, RHBG, RHEB, RHOBTB3, RNF103, ROBO4, RPL22L1, RPL27, RPL37A, RPS18, RPS6KA1, RSAD1, SAA1, SCAF11, SCP2, SCUBE1, SELENBP1, SERINC1, SFRP1, SGK2, SHCBP1, SHISA2, SLC1A6, SLC39A14, SLCO3A1, SMPD1, SNRNP40, SNX29, SNX6, SORL1, SOS1, SOX4, SPAG1, SPART, SPINK2, SPN, SRRT, SSR3, STAP2, STC2, STOX2, STX7, SURF2, SV2A, TAOK1, TBC1D4, TCTA, TFAP2B, TFCP2, TGDS, TIMP1, TK2, TM6SF1, TM9SF2, TMC7, TMEFF1, TMEM123, TMEM14A, TMEM62, TMPRSS2, TMTC3, TNFSF9, TPRA1, TRIM24, TRPM4, TSC1, TSPAN12, TSPAN7, TTYH3, TUBGCP6, TXNIP, UBE2F, UBE2W, USP19, USP7, VCX2, VOPP1, VPS13A, VPS13C, VPS41, VRK1, VSNL1, WASHC5, WDHD1, WDR37, WLS, WRAP73, YJU2B, ZMPSTE24, ZNF430, ZNF532, ZNF750, ZNF92, ZWINT

Column: ADVS-8-2101458-s006.xlsx-S_Table_8_1_TCGA-Unnamed_302
Caption: Supporting Table 8.1  Click here for additional data file
Genes (342): ABCC4, ACBD5, ACOD1, ADAM10, AHNAK, AKIRIN1, ALYREF, ANKRD17, ANKRD27, ANKRD37, ANXA8L1, AQP4, ARAP1, ARHGAP18, ARHGAP29, ARHGEF16, ARID4A, ARMCX6, BAG3, BCL2, BET1, BHLHE40, BRCA1, BRIX1, C1QTNF1, CAD, CASP3, CASP9, CAVIN1, CCL3, CCND1, CD72, CDC14A, CDCA2, CDKN1A, CDO1, CEACAM21, CEP170, CES2, CGAS, CHRNA6, CIAO1, CKMT1B, CLOCK, CMAS, CNPY2, COL5A1, CRP, CTNNA1, CYP2E1, DCX, DDX10, DDX19A, DEF6, DEPDC7, DGCR2, DLGAP5, DLX1, DNAJC28, DNMBP, DOCK10, DOCK9, DRC10, DYNC2H1, DYNLT1, EBP, ECEL1, EFHC1, EFHD2, EGFR, EGR1, EHF, EIF2S1, EIF5B, ELOVL2, EMP1, ENDOD1, EPB41L3, ERAP1, FAM149A, FANCG, FERMT3, FGF18, FLAD1, FRAT2, FSCN2, FTH1, FTO, FXN, FXR1, G3BP1, GAA, GALNT2, GATA5, GBP1, GBP4, GCLC, GFRA1, GLRX, GMFB, GNB2, GNRHR, GPM6B, GPR107, GRM7, GSK3B, H3-3A, HBA1, HERC1, HEXIM1, HLA-DQA2, HLF, HMGB3, HNRNPA0, HOXB3, HPCAL1, HS3ST3A1, HSD17B8, HSPA1L, HTATIP2, HTR1A, ID1, IDH3A, IFIH1, IFIT1, IFNGR1, IGFBP3, IKZF1, IL12A, ILF3, INSM1, IRAG2, ITGA4, ITGB5, ITIH1, KCNK3, KCTD2, KLF11, KLF4, KPNA1, KPNB1, KRT14, KRT7, LAMC1, LAPTM5, LGALS7, LHFPL6, LIMS1, LRP11, LRRK1, LSM12, LSM7, LUC7L2, LYSMD2, MAN2A1, MAP2, MAP4K4, MAPK6, MARCKS, MASTL, MCHR2, MCL1, MELK, MIER3, MISO1, MORN2, MRPL1, MRPL49, MSC, MTERF2, MTMR11, MTMR12, MYADM, MYO1E, NABP2, NBAS, NCOA4, NDUFC1, NEDD4L, NFATC3, NFIA, NFIB, NOLC1, NOP9, NPAS1, NQO1, NRBP2, NREP, NTF3, OR2T1, OR4A16, OR4F29, OSBPL6, PADI2, PARP4, PAX8, PDE4B, PDIA3, PENK, PER1, PER2, PGD, PHACTR4, PHF7, PHLDA1, PIGO, PIGX, PIK3CD, PLCB2, PLEKHA1, PLPPR3, PMAIP1, PMPCA, POGK, POLR2H, POU4F2, PPIA, PPP1R15A, PPP1R15B, PPP2R2C, PRKCB, PRKG1, PRPS2, PSD2, PSEN2, PSMA1, PSMB10, PSMB2, PSMB6, PSMB8, PTMA, PTPN12, PTPRA, PTPRF, PURB, PUS1, QPCT, RAB11FIP3, RAB29, RABGGTB, RAP1GAP2, RBBP7, RBP4, RETREG1, RGS19, RHOH, RHOU, RNF11, RNF13, RNLS, RPL35A, RPL38, RPS6KB2, RRAGC, S100A14, SCHIP1, SCT, SCUBE2, SDCCAG8, SDHA, SEC61G, SENP2, SERTM2, SETD9, SGMS1, SH3BP1, SH3KBP1, SHANK2, SHOC2, SLC10A1, SLC12A9, SLC1A7, SLC35B3, SLC5A3, SLC7A8, SLIT3, SOS2, SOX6, SPHK2, SPRED2, SPTLC2, SRR, SRSF1, ST3GAL6, STAM, STEAP3, STON1, STT3A, SYPL1, SYT12, TANC1, TAPBP, TBCE, TCF4, TFAP2A, TFDP1, TFPI, TG, TGFB1, TGFBR3, TIPIN, TLE4, TM6SF1, TMEM132A, TMEM171, TMEM184A, TNFRSF12A, TNKS2, TOE1, TPSB2, TPST2, TRIM56, TTC17, TTR, TUBB, TUBB4B, U2SURP, UBA3, UBE2L3, UMOD, USP1, UXS1, VEGFA, VSIG2, VWF, WDFY2, WDFY3, WNT7A, WWOX, XPO1, XPO5, XRCC4, ZDHHC3, ZEB2, ZFP69, ZGRF1, ZKSCAN3, ZMAT3, ZNF165, ZNF429, ZNF454, ZNF623

Column: ADVS-8-2101458-s006.xlsx-S_Table_8_1_TCGA-Unnamed_303
Caption: Supporting Table 8.1  Click here for additional data file
Genes (339): AASS, ABCG1, ABHD12, ACAA1, ACACB, ACADSB, ACSL1, ACTG1, ADAMTS8, AK4, AKR1C1, ALDH3A2, ALS2CL, ALX3, AMIGO2, ANKRD13A, ANOS1, ANXA1, ANXA4, ANXA9, ARFIP1, ARHGEF12, ARHGEF2, ARHGEF40, ARID3B, ASF1B, ATP5MC3, ATRN, AURKA, B3GNT5, BCL2L13, BCS1L, BDH2, BLNK, BUB1, C11orf58, C1orf21, CALCOCO1, CAV1, CCDC28A, CCNY, CCR6, CD38, CD8A, CDK5R1, CDKN2A, CENPM, CHAC2, CHD9, CHODL, CHST10, CHST14, CKAP2L, CLDN3, CLEC12A, CLMP, CLP1, CLTC, CLU, CMTR1, CNOT8, CNOT9, COMMD4, COMT, COPZ2, CPQ, CTR9, CXCL6, CYCS, DARS2, DAZ2, DCLRE1B, DCTN5, DDX3X, DHRS3, DLC1, DLK1, DNAAF3, DNAJB5, DOCK9, DPP7, DRG1, DUSP10, DUSP28, DYRK2, EEIG1, EGFR, EIF1, EIF2AK2, ELMO2, EOMES, ESF1, FAH, FANCL, FASTKD4, FBN2, FGB, FGFR4, FOXD1, FSD1L, FSTL1, FUNDC1, FYCO1, GALK2, GATA6, GBP7, GLMN, GLO1, GLUD1, GNAI1, GNB1, GRID2IP, GRIN2B, GSTM5, GSTO2, GUCY1B1, H2AZ1, H2BC5, HECTD4, HLA-DRB1, HNRNPA2B1, HSPG2, HYAL1, IDH1, IDI1, IER5, IKBKB, IKZF3, IL15, IL1A, ILKAP, IMMP1L, INCENP, INTS4, IQGAP2, ITGA4, ITGB7, ITIH2, ITSN1, KCNIP4, KCNK1, KCNN3, KHDRBS1, KIAA1143, KIF22, KISS1R, KLC1, KLF5, KLHL9, KRABD4, KRI1, KRTAP5-2, L2HGDH, LASP1, LAT2, LCLAT1, LEF1, LGALS9, LNP1, LOXL1, LPCAT2, LPXN, LSM12, LSM5, LTB4R, LYST, MAGED1, MAP1A, MAP2K5, MCF2L, MCM10, MCM2, MCM6, MDC1, MECOM, MED6, MELK, METTL2B, MGMT, MINPP1, MMP10, MPDZ, MRE11, MTCL1, MTHFD1, MTMR3, NANS, NAV1, NBPF11, NDUFS8, NEK1, NFATC2IP, NME7, NOC2L, NOP58, NOS1AP, NPY5R, NR0B1, NT5DC1, OAS1, OBP2B, OLA1, OPN3, OR2G3, OR2H1, P2RY10, PACRG, PAK6, PAPPA2, PAPSS2, PCDH9, PDGFC, PGBD5, PGLYRP2, PGM3, PHACTR4, PHF19, PLA2G4A, PLIN2, PLS3, PMCH, PMPCA, PPFIBP1, PPP2CA, PPP2R5E, PRDX1, PREPL, PRICKLE2, PRKRIP1, PRP4K, PSMB9, PTEN, PTGR1, PTP4A2, PTPN1, PTPN2, QSOX1, RAPGEF4, RASL11B, RASSF5, RASSF6, RBM38, RBPMS, RCHY1, RELT, RERG, RHOBTB2, RHOD, RHOF, RNASE3, RNF146, RNF4, ROBO3, RPS6KA5, RUVBL2, RXRB, SCML2, SCTR, SCUBE3, SECTM1, SENP6, SEPHS2, SERP1, SF3B1, SGIP1, SIX5, SLC16A3, SLC25A36, SLC2A1, SLC38A1, SLC43A3, SMAD6, SMC2, SMPD3, SNF8, SNRPD1, SNX11, SOD2, SPINT1, SPP2, SPTA1, SPTLC2, SSBP4, SSNA1, ST13, STAM, STARD10, STARD4, STC1, STEAP4, STK10, STMN2, STOM, STXBP1, STXBP5L, SUB1, SYMPK, TAGLN2, TBC1D25, TBC1D9B, TBX1, TBXA2R, TCAF1, TCOF1, TCP11L1, TESPA1, TGFBI, THOC1, THSD7A, TIGAR, TMTC3, TP53INP2, TPX2, TRAF3IP2, TRAF3IP3, TRIM22, TRMT6, TSPAN14, TTC39B, TTC9, UBAP2L, UBE2H, UFD1, UGDH, USP39, USP7, VDAC3, XPNPEP1, XXYLT1, YWHAZ, ZDHHC12, ZIC2, ZNF112, ZNF133, ZNF436, ZNF576, ZNF593, ZNF630, ZNRF3

Column: ADVS-8-2101458-s006.xlsx-S_Table_8_1_TCGA-Unnamed_304
Caption: Supporting Table 8.1  Click here for additional data file
Genes (340): ABO, ADCY7, ADD3, AFG3L2, AHNAK, AKAP1, AKAP10, ALDH1A3, ALDOB, ALPK3, ALYREF, ANKRD55, ANP32E, APOBEC3G, ARID1A, ARPC1B, ASF1B, ASH1L, ATF5, ATM, ATP6V1C1, AVEN, B4GALT1, BCKDK, BCL2L15, BDKRB2, BIN1, BIRC5, BPHL, BRICD5, BTBD2, BUB1, C1QA, C1orf174, CA2, CAD, CALB2, CAPS, CAT, CBR1, CCDC107, CCDC146, CCL19, CCL2, CCN5, CCNYL1, CD47, CD79A, CDCA8, CDH13, CDKN1B, CEACAM6, CEBPG, CEBPZ, CENPU, CHAF1A, CHD3, CHKB, CKAP5, CLDN3, CLPTM1, CNTRL, COL12A1, COL25A1, COL5A1, COL9A3, COX6A1, COX7B, CPQ, CPT1A, CRB3, CRTAM, CRYZ, CST6, CTR9, DACH1, DBN1, DCTPP1, DCUN1D4, DEK, DEPDC1B, DHRS3, DIAPH1, DIMT1, DKK1, DNM1, DPP6, DRD4, DSTN, DUT, DYNLL1, DYNLT2, DYRK3, EBNA1BP2, EEF1AKMT1, EIF2B3, EIF3M, ELAVL3, EOLA2, EPHA5, EPHX1, EPN1, ERCC6L, ERCC6L2, ERMP1, ESYT3, FAM229B, FAT1, FEN1, FHL1, FOXD3, FOXN3, FOXO1, FYTTD1, GALNT14, GAP43, GDNF, GFM2, GHDC, GIT2, GLP1R, GPM6B, GPR137B, GPR65, GTSE1, H1-2, H2BC15, H4C3, H6PD, HECTD1, HELZ2, HEPACAM2, HHIP, HLA-DRB3, HLA-E, HOXB7, HS3ST2, HYCC1, IER5, IFT57, IL18, ILF3, ILKAP, INSIG2, IPMK, IREB2, ITGA2, ITIH3, ITIH5, ITPKB, JAG1, JAZF1, KATNIP, KIF11, KIF14, KIF3A, KLHL25, KMT5A, KRT14, KRT17, LACTB, LAPTM4A, LCP1, LDHA, LDLRAD4, LMNB1, LMO3, LSS, LST1, LYVE1, MAN2A2, MAP3K11, MAST2, MFAP2, MICU1, MOB3B, MPHOSPH6, MPV17, MRPL28, MRPL33, MTMR14, MTO1, MTTP, MUC4, MYB, MYL12A, NACA, NAP1L1, NCAM1, NEK7, NFIB, NNMT, NOP2, NSD3, NUBP1, OR1A2, OR1L3, OR1M1, OS9, P2RX4, P4HA1, P4HA2, PARD6B, PCNA, PCNT, PDIA3, PDPK1, PGCKA1, PHF11, PHF12, PJA1, PLAAT3, PLAG1, PLCXD1, PLD1, PLEKHB1, PLPP7, PMM1, POLR2F, POSTN, POU6F2, PPFIA1, PPIA, PPP1CA, PPP1R1B, PPP2CB, PPP2R2A, PPP2R5C, PPTC7, PRKD2, PRL, PRR15, PRRX1, PSMG2, PTPRE, PTPRO, PUM2, RAB37, RALBP1, RALGPS2, RAP1GAP2, RASA4, RCC1, REG1B, RELN, RERE, RET, RFC1, RGCC, RHOBTB3, RIMKLA, RNF150, RNLS, RPA3, RPGR, RPL39, RUVBL1, S100A10, S100A11, SAMD8, SEC22B, SENP3, SEPTIN4, SERPINB2, SERPINB5, SERPINB8, SFRP1, SGK3, SGPP1, SHANK3, SKIL, SLC19A2, SLC1A4, SLC2A2, SLC38A2, SLC39A7, SLC4A7, SLC6A14, SLC7A5, SLFN12, SMAD7, SMARCD1, SNX8, SOCS6, SOD2, SPIN3, SPTAN1, SREBF2, SRPK2, SRR, SRRM4, ST3GAL5, STAC, STMN1, SYCP1, SYNE3, SYNGR1, SYT2, TAL1, TANGO2, TAS2R45, TEX10, TGFB1, TGIF2, TIMP3, TLN2, TMEM14C, TMEM237, TMEM41A, TMEM45B, TMOD3, TNFAIP2, TOB1, TP63, TRPC4, TSGA13, TSPAN13, TSPYL2, TTC39A, TUG1, TXNIP, TYMS, USP35, USP40, UTP25, VAMP5, VDR, VEGFA, VLDLR, VTI1B, VWF, WDR11, WDR5B, ZBTB25, ZBTB47, ZBTB49, ZNF492, ZNF611, ZNF703, ZNF83

Column: ADVS-8-2101458-s006.xlsx-S_Table_8_1_TCGA-Unnamed_305
Caption: Supporting Table 8.1  Click here for additional data file
Genes (335): ACOX2, ACP4, ACSL1, ACSL3, ACTBL2, ADGRL1, ADM, AGTR2, AKR1C2, ARAP2, ARHGAP10, ARHGEF2, ARL14, ARPC3, ASPSCR1, ATF7IP, ATP13A3, ATP5PF, B4GALNT3, BAX, BCAM, BCL7B, BID, BRCA1, BTG3, BUB1, BZW2, C1QB, C3orf70, C6orf120, C6orf58, CALM1, CAPZA2, CARS1, CASK, CAST, CCDC107, CCDC28B, CCDC69, CCDC83, CCL3, CCNB1, CCND3, CCNE2, CCR1, CD22, CDC23, CDC42EP5, CDC6, CDC7, CDK8, CDKN1A, CDKN2C, CDON, CLK3, CMSS1, COA1, COL16A1, COL1A2, CORO1A, COX5B, CPSF4, CRYAB, CRYBA2, CSMD1, CSRP2, CTBS, CTSB, CXCL9, CYTIP, DCAF6, DCLK2, DCTPP1, DDIT4, DDX6, DENND2B, DGKA, DGUOK, DLGAP5, DNAH8, DNER, DNMT1, DPCD, DPYSL3, DUSP6, DYNC1I1, EBAG9, ECHDC3, EDIL3, EFHD1, EHF, EIF4EBP2, EMC1, ERBIN, ESPL1, FAABTP, FANCI, FAR2, FEZ1, FGD4, FKBP11, FMO2, FOXK2, FOXO1, FPR2, FSD1, GALR3, GALT, GAR1, GART, GBP2, GFM2, GGTA1, GJA1, GJA3, GJB6, GNA11, GOLGA2, GRTP1, GSTK1, GZMK, H4C3, H4C9, HCN1, HIGD1A, HLA-DRB5, HNF1B, HOXB6, ICE1, ITIH4, ITPKB, JAK1, KATNA1, KCNC4, KHK, KIF9, KITLG, KLHDC3, KLHL5, KLHL7, KRT18, LCK, LCP1, LGMN, LIPT1, LITAF, LMNB1, LMNB2, LMX1A, LPL, LRIG1, LTBP1, LY75, LYRM9, MACIR, MAL, MAN1A2, MAP3K3, MAP4K5, MAST4, MCM6, MCUB, MED25, MEIS3, MGAT2, MMP14, MMP16, MOB3A, MOB3B, MOCS3, MORF4L2, MPP1, MRPL24, MRPS30, MSN, MT2A, MTCL2, MVK, MYCL, MYEF2, NACA, NAV1, NCAPH2, NCF2, NCOA1, NCS1, NDUFA13, NDUFS2, NDUFS8, NEK6, NMT1, NPY5R, NRAS, NUCB1, NUDT1, OGG1, OR1L1, OR5H6, OR7G1, P4HA1, PAN2, PARD6B, PAWR, PBLD, PDE4C, PDE4DIP, PFDN4, PGAP6, PHACTR1, PHF20, PIAS1, PIK3CD, PKM, PKP2, PKP3, PLA2R1, PLOD2, PM20D2, PMAIP1, PNISR, PNLIPRP3, POFUT2, POU4F1, PPFIBP2, PPM1D, PPP1CB, PPP1R13B, PPP1R3C, PPP2R1A, PPP2R5C, PPP6R2, PRB1, PRCP, PRELID1, PREPL, PRMT1, PRR15, PSAT1, PTGDS, PTGES2, PTK7, PTRH2, PWP1, RAB1A, RBM41, RBPJ, RFX3, RGS4, RHBDF2, RIC1, RIMS3, RNF144A, RPAP2, RPL23, RPL41, RRP9, RYR1, S100A11, SCAND3, SCCPDH, SDC2, SENP6, SERPING1, SESN3, SF1, SFRP2, SH2B2, SIK3, SIRPA, SLC13A1, SLC22A23, SLC25A4, SLC25A44, SLC2A3, SLC35F5, SLC37A3, SLC38A7, SLIT2, SLPI, SMAD5, SMIM15, SNRNP35, SNTB2, SNX10, SNX24, SORL1, SOX4, SPTB, SQOR, SRPRB, SSH1, SSX2IP, ST3GAL1, STARD10, STOX2, SUN2, SYT12, TAGLN, TCERG1L, TDRD7, TFAP2B, TFRC, TLR2, TMED5, TMEM129, TMEM250, TMEM59L, TNS4, TPBG, TPD52L2, TPM3, TRAFD1, TRMT10B, TSC22D3, TTC39A, TUFT1, TXLNA, UBA3, UBE2G2, UBE2R2, UHRF1, URB2, UST, VIM, WNT5A, XPO1, XPOT, YPEL1, ZFP36L2, ZG16B, ZIC2, ZMYM3, ZNF585A, ZNF658, ZYX

Column: ADVS-8-2101458-s006.xlsx-S_Table_8_1_TCGA-Unnamed_306
Caption: Supporting Table 8.1  Click here for additional data file
Genes (331): AASS, ACTC1, ADAM11, ADH5, ADIPOQ, AHNAK2, AKAP9, AKT2, ALDH3B2, ANGPTL2, ANKRD1, ANP32E, AP1S2, APOC1, APOE, AR, ARFIP1, ARHGAP27, ASH1L, ATP1B1, ATP6V0B, ATP6V0D1, ATP9B, B2M, BACC1, BCL9L, BIRC3, BIRC5, BLZF1, BNIP3L, BORCS7, BUB1B, C1QBP, C1QC, C1orf50, CALR, CAMK4, CAPN9, CARNMT1, CAST, CAT, CBX3, CCK, CCL3L1, CCN2, CCR5, CCT2, CCT7, CD27, CD82, CDC16, CDCA3, CDK17, CES1, CETN3, CHD2, CHIT1, CHMP4B, CISH, CKLF, CKS2, CLEC11A, CLIP4, CNOT12, CNOT9, COIL, COL18A1, COL6A2, COQ3, CPSF6, CRLF3, CSDE1, CTPS1, DDA1, DLX2, DMD, DNAJC3, DNPH1, DOCK10, DSCAML1, DSCC1, DTWD1, E2F7, ECE2, EGF, EHD4, ELOVL5, EPDR1, EPN3, ERBB2, EXOC6B, F8, FAM117A, FAM234A, FAM89A, FASTKD2, FEZ1, FHL1, FMNL2, FMR1, FOXN3, GM2A, GNA12, GPATCH8, GPC1, GRK5, GSTT1, GTPBP6, H1-2, H2AZ2, H2BC21, H3C3, HACL2, HLA-F, HLCS, HMGCR, HMGN5, HNRNPA3, HOXD10, HPRT1, HS3ST3B1, HSD17B11, HSPA8, HSPD1, HTT, IDO1, IFI27L2, IGF2BP2, IL17C, INCENP, ING3, IRAG2, IRF2BPL, ITGAV, ITGB1, ITGB2, ITIH5, ITM2C, KAT2B, KATNB1, KCNE2, KCNJ14, KDM4B, KDM7A, KIAA1586, KIF15, KLRC2, KPNB1, LCK, LDHA, LDLRAD4, LIMS2, LIPE, LMNA, LUZP1, MAFK, MAP2K4, MAP3K20, MAPK6, MAX, MBD4, MCM6, MCTP2, MDK, METTL15, MISP, MND1, MPC2, MPRIP, MRPL23, MRPS12, MSMO1, MUC12, MUC16, MYO10, MYO1C, MYO1D, MZT2A, NAPSA, NCOA3, NDC80, NDRG4, NDST1, NDUFA5, NF2, NHLRC2, NIBAN3, NME1, NOL7, NPFF, NPNT, NPRL2, NRGN, NSFL1C, NUDT1, NUDT21, NUP85, OR1J2, OR2A25, OR5H2, OTUB2, OTUD4, PBX3, PDIA4, PEPD, PER3, PGAM1, PHLDB1, PI3, PIK3CB, PKN2, PLAAT3, PLAU, PLEC, PLEK2, PLEKHA7, PPARA, PPIF, PPP1CC, PPP2R1B, PRDX6, PRR13, PSMD4, PSME3, PTCH2, PTPRT, PVALB, RAC2, RAPGEF2, RBL1, RBM15, RBMS1, RDH11, RHOC, ROGDI, RPL36A, RPRM, RPS23, RPS6KA3, RRAGC, RRP1, SCAMP5, SEMA3E, SEMA4D, SEMA4F, SERPINB2, SESN1, SFRP4, SFXN3, SHISA2, SHISAL2A, SIGMAR1, SIK3, SIM1, SIN3B, SIRT2, SKP2, SLC25A5, SLC26A2, SLC27A6, SLC2A4, SLC31A1, SLC35F3, SLC39A14, SLC45A4, SLC68A1, SLC6A14, SLC6A6, SMC2, SMCHD1, SNN, SOX13, SPAG16, SPATA20, SPINK2, SPTBN1, SRCAP, SRSF4, ST6GALNAC2, STIP1, STRA8, STXBP5L, SUB1, SUMO1, SVOP, SYTL2, TATDN1, TCL1A, TFAM, TFAP2C, TFRC, TGFBR2, TJP2, TK1, TKT, TLCD3A, TM2D1, TMBIM1, TMC6, TMEM106C, TMEM9B, TOP2A, TRAF3, TRIM29, TRIM64, TRMT6, TRPT1, TRUB1, TSC22D3, TSEN34, TUT4, TXNL4A, TYROBP, UCN, USP1, USP51, VSIG10, WBP2, WRAP73, XBP1, XRCC1, ZBTB10, ZCCHC10, ZDHHC5, ZFAND3, ZMPSTE24, ZNF134, ZNF644, ZNF675, ZNF71, ZYX

Column: ADVS-8-2101458-s006.xlsx-S_Table_8_1_TCGA-Unnamed_307
Caption: Supporting Table 8.1  Click here for additional data file
Genes (333): ABCF2, ABHD14A, ACOX2, ADCY1, AGPAT5, AK9, ALMS1, ALS2, ANAPC2, APOH, APRT, AQP1, ARHGAP1, ARPC4, ASPM, ATP2B2, ATP5PO, ATP6V0E2, ATP8B1, BCL11A, BCLAF3, BLCAP, C1D, C1QC, C1QL1, C1orf210, C3orf52, CA12, CALCA, CASP6, CASZ1, CAT, CCDC28A, CCL24, CCL4, CCL5, CCNA2, CCNE1, CD37, CD9, CDC42, CDKN3, CEBPG, CELF4, CENPK, CEP57, CEP83, CFAP52, CFAP74, CHMP7, CIB1, CLDN10, CNOT4, COL11A2, COL18A1, COL4A6, COX8A, CPNE3, CPSF6, CR1, CREBL2, CTDSP2, CTPS1, CTXN1, CWH43, CXCL16, CXCL17, CYB561, CYP11A1, DBR1, DENND5B, DGKD, DMAC2, DNAJC1, DNAJC15, DPH5, DST, DSTN, EDEM2, EFCC1, EFR3A, EIF2S1, EIF3J, EIF4A3, EIF6, ELAPOR1, EPAS1, EPHB6, EXO1, FADS3, FAM13A, FAM8A1, FBXO15, FERMT1, FIP1L1, FKBP11, FLNB, FST, FZD1, FZD4, FZD5, GABRA4, GALNT6, GBGT1, GCHFR, GDPD5, GGPS1, GHRH, GNA15, GNB1, GNGT2, GOLT1B, GPX1, GRK5, GRN, GSTO1, GTF2A1, GTPBP4, GUCA1B, H2AZ1, H4C7, HES6, HHEX, HIF1A, HLA-G, HMCN2, HMGB2, HSD17B11, HSPE1, HTR3B, IFITM1, IFNAR2, IGF2, IL6R, INHBA, INMT, IRAK3, IRX5, ITIH6, ITPKB, IWS1, JADE2, JAM3, JMJD6, KCNK5, KCTD10, KIAA1586, KIF3B, KL, KLF6, KLHL7, KNG1, KPNA5, KRT7, LACTB2, LAMA3, LAMC1, LGALS3BP, LRCH2, LRP1, MAD2L1, MAGED1, MAP1B, MAP2, MAPKAPK3, MARCKS, MCM4, ME3, MED31, MED9, METTL5, MICU1, MLLT3, MMP9, MOB1B, MPP7, MRGPRX4, MRPL39, MRPS17, MRPS30, MRPS33, MSH2, MSI1, MSRB2, MT1B, MT1H, MYB, MYL6B, MYT1L, N4BP1, NBN, NCAPD2, NCOR1, NIBAN1, NME2, NOTCH3, NPM1, NPY1R, NR1H2, NREP, NUMA1, NXPH3, OPHN1, OPLAH, OR4K5, OTOF, PACS2, PAGR1, PCDH8, PCSK6, PHACTR3, PIK3CD, PIP4K2B, PLAU, PLCD1, PLPP4, PMAIP1, PNPLA4, POGLUT3, POLE3, POLR2B, POLR2C, PON2, POU4F3, PPP2R5A, PRICKLE2, PRKCB, PRKDC, PRTN3, PRUNE2, PSIP1, PSMA1, PSMB3, PTCH1, PTGER2, PTGS1, PTPRA, PYY, RAD1, RASSF8, RBM47, RECK, RHOBTB1, RIPK4, RNASEH2B, RNF13, RPL31, RPLP0, RPS5, RRAGD, RTN3, RTRAF, S1PR4, SANBR, SCAMP4, SDC2, SECISBP2L, SELPLG, SEMA6A, SFN, SFRP5, SH3TC2, SH3YL1, SIM1, SIT1, SLC16A3, SLC25A44, SLC2A5, SLC35A2, SLC35D4, SLC39A11, SLC3A1, SLC41A1, SLC6A3, SLC6A8, SLCO5A1, SNAPC1, SNRNP70, SOCS2, SPHK1, SPOCD1, SPTBN2, SRGN, SRSF3, SRSF5, SRXN1, ST6GALNAC3, STC1, STIL, STX3, SYNGR2, SYNJ2, SYTL5, TAF1A, TAS2R16, TASP1, TBX2, TBXT, TERF1, TFAP2B, TFDP1, TGFA, TGFBI, TIMP3, TMEM140, TMEM97, TNFAIP3, TNFSF4, TOP2A, TPD52L1, TRPS1, TRPT1, TSC22D1, TSC22D3, TSHB, TSLIG3A, TULP4, TXNIP, UBXN1, UGT2B10, USP5, USP9X, VDR, XIRP1, YWHAE, ZBTB14, ZC3H15, ZNF148, ZNF408, ZNF473, ZNF662, ZNF703, ZNF721
